Source: Rummagene, which extracts columns of genes from supplementary tables. Genes are given as human symbols even where the study used another organism, and not in the table's order.

Genes (10): SLCO2A1, RPS6KA2, PDZD4, GAPDH, CST2, MAGEA6, EPHB6, SLC2A5, SEMA6A, MARVELD1
Column: fcell-09-728574.nxml--Unnamed_0
Caption: primers of GAPDH were used as internal loading control. All primers are shown in **Table 2**  The primers of genesSLCO2A1SLC2A5SEMA6APDZD4MAGEA6EPHB6CST2RPS6KA2MARVELD1GAPDH

Paper: PMC8523793
